Paper: PMC11754336
Source: Rummagene, which extracts columns of genes from supplementary tables. Genes are given as human symbols even where the study used another organism, and not in the table's order.

Column: 10585_2024_10323_MOESM6_ESM.docx-0-Gene
Genes (14): AMPD2, AHNAK2, TMEM185B, SLC12A2, GAPDH, DIAPH3, POLR1E, PPAT, ZNF511, SH3TC2, MZT1, LRP8, KRT19, CENPH

Column: 10585_2024_10323_MOESM7_ESM.docx-0-Gene_Name
Genes (12): CENPH, ZNF511, POLR1E, AMPD2, AHNAK2, SLC12A2, MZT1, TMEM185B, DIAPH3, SH3TC2, LRP8, PPAT

Column: 10585_2024_10323_MOESM8_ESM.docx-0-Gene_name
Genes (7): RIN1, SMYD3, ARL2, CAVIN3, KRT19, GGNBP2, BRD9
